Paper: PMC7044754
Source: Rummagene, which extracts columns of genes from supplementary tables. Genes are given as human symbols even where the study used another organism, and not in the table's order.

Column: mmc1.docx-0-Gene
Genes (9): CBX4 E2F1 HDAC1 HDAC2 HDAC3 HDAC9 KLF6 MMP2 TCEAL1
